Paper: PMC6914845
Source: Rummagene, which extracts columns of genes from supplementary tables. Genes are given as human symbols even where the study used another organism, and not in the table's order.

Column: fonc-09-01314.nxml--Symbol; fonc-09-01314.nxml--ENSG
Caption: The immune relationships among these 14 genes were then analyzed, as shown in **Table 3**  The immune relationships of the 14 genesPSMD11PPIAMIFBMP5DKK1PDGFBANGPTL4IL1R2IL20RBLTBRMC1RTHRBTNFRSF17TNFRSF1A
Genes (14): IL20RB TNFRSF17 ANGPTL4 LTBR IL1R2 THRB MC1R PSMD11 TNFRSF1A PPIA MIF BMP5 DKK1 PDGFB
